Source: Rummagene, which extracts columns of genes from supplementary tables. Genes are given as human symbols even where the study used another organism, and not in the table's order.

Genes (16): SUPT6H TCF25 MECP2 HGSNAT WSB1 ELL2 RNF44 IFI44L SNX2 ATP5F1C SP100 HERC5 GGA1 RSAD2 IFI6 VRK2
Column: main.nxml-Table_3-Genes

Genes (10): CCL4 IL6ST CXCL8 CCL26 IL20 IL19 IL22 IL17F CXCR2 IL22RA1
Column: mmc1.docx-0-Protein; mmc9.docx-2-Protein

Genes (335): HRAS AMOTL1 PRMT2IP NDUFAF4 FKBP2 TRIM27 INHBB NEIL3 GNAI3 PORCN PEA15 STARD9 MTCL1 CYP3A5 BOD1 MMP2 ABHD2 SHTN1 ZKSCAN8 FCHO2 PDZD8 FBN1 RGS10 RPL5 GBP2 ARF4 SMURF2 MSMO1 ARL1 CDKN1A RBBP6 GAGE12H EXOC6B CSNK1G3 TCEAL9 SLC6A14 SCFD1 GZMA TMEM45B MCM6 METTL5 ADGRL4 EMP3 REG1A MTHFD1L TRAPPC11 PHIP PCLO TCOF1 LYSMD3 ST6GALNAC4 LRRN1 MYL9 MTAP XPNPEP1 OSMR CYBRD1 NKIRAS1 SPATS2 FST APTX FAM221A RACK1 KLK1 NR2F1 APOL1 TIMP1 C11orf91 GCLC COL3A1 LGALS1 PVR FGF7 HIF1A TM4SF4 KHDC1 EREG PMAIP1 CABP1 CXCL8 WDR93 BMP4 BNC2 MSH4 ZNF121 OLA1 COL6A1 CRK CMPK2 ITPRID2 TMEM70 BTN3A3 PSG6 BRIX1 SPRYD7 PSD4 ZMYM1 RNF213 CTSS RPS21 FOXR1 N4BP2L2 LUM GALM VIM RAB2B MUC13 TRIQK GABRA5 PDZK1 UTP23 GAGE2A DAP3 LHX9 HSPA4 ABCF1 CNTD1 ZC3H13 GPR176 PLD3 HLTF ANO1 AFAP1L2 HDLBP ELK3 DUSP5 TRIM9 RPS6 ATG12 C1orf74 DDA1 COL6A2 MT1X DKK3 EGR1 TRPS1 ACTA2 GTSF1 CELF4 LPAR1 PLET1 TUBB6 AGTRAP SPARC STC2 UBXN2A NDRG1 LRPAP1 ATAD3B EEF2 SPOCK1 LDHA SLC46A1 TMEM126B SMARCD1 FHAD1 HERC2 STAR TMEM67 BICRAL CTTNBP2NL FN1 FGF2 LTA4H PLOD1 RELCH SLC6A9 EIF1 LIF ALCAM ZSWIM7 DNAH6 COL12A1 CEACAM6 EFNA5 CLMP TIMM21 MYL12A C19orf38 JSRP1 CFAP61 GANAB MT1E ABHD4 CAV2 RBP1 VGF VKORC1 RPS13 HELLS COTL1 TCEAL4 RBFOX2 RPS4X TNC PPP3CC SLC16A4 TFPI2 IFT38 PSENEN DEFB110 VCF1 NID2 LYN TGFBI RBP7 DTX3 NIPSNAP1 LAPTM4B OTOL1 CLDND2 GADD45B SERHL2 DDX5 FLG2 PLEK2 KITLG ASF1A DTL MTFR1L CEP120 NKX6-2 MCOLN1 RAB3A ANO10 E2F3 BMERB1 WFDC6 MT2A TAGLN AGR3 LURAP1L SNTB1 SUPT16H CD44 BPI CEACAM1 HYCC1 MANSC1 UNC13A RHOC KLHL11 TUB FCF1 IFI44L TRAPPC9 CYP2A7 WWC2 RPF1 CD3D SRSF1 CTHRC1 FAM131C APOBEC3F GDPD4 CHRNB1 CDAN1 COA5 GAS2L3 UGT2B4 HLA-A EIF3L CALU THBS1 RSAD2 TTC1 SEC24D C8orf76 CNTNAP3 KCNK5 COL1A2 CYP51A1 STEAP3 CDH3 VMP1 CHIT1 TNFRSF11B FHL2 PRKACB TPM4 POLR2J SELENOK CD247 EBF4 CLU HIF3A ADIRF HRH4 VNN1 ZNF879 WDR54 SPARCL1 TTC19 COL1A1 TMEM164 PRR15L SRM SLU7 ABTB3 IER3 ANXA6 GBP1 SRPRB DGKH GORASP2 RPL11 MDH1 METTL8 TUBA1A ARLN CNN3 RPL37A RPL27 LYZ LRRC69 GAGE2B ZNF354B CCL28 TGFB1I1 DUSP18 SERPINE2 SGTB KRT15 TUBA1C VTI1A EIF4EBP1 INTS4 ODC1 RRP1B ATL1 SMNDC1 SLC39A14 KLHL28 BIN1 SLC13A3
Column: mmc11.xlsx-1_Asymptomatic_vs_HCs-Genes; mmc3.xlsx-1_Asymptomatic_vs_HCs-Genes

Genes (11): VTI1A SPOCK1 MTHFD1L FN1 ALCAM WWC2 EFNA5 DKK3 LPAR1 TPM4 METTL8
Column: mmc5.xlsx-Table_S4-Unnamed_0

Genes (48): ZCCHC4 STK39 WARS2 ULK4 FUT2 FIRRM RRAGD UST IRS2 UBASH3B LSAMP SLC6A15 WDR7 ANKRD54 TRMT6 LYST GYPC FBLIM1 CNTLN SEC14L1 STX6 USP47 RBMS3 CADPS2 EGFL6 GPM6A GRB10 FHIT OSBPL10 NSG1 ATP13A3 HLA-DQA1 HSD17B4 NEGR1 WAC PPM1H EGFR PARD3 TRIP12 NUMBL ZNF83 PCP4L1 B4GALT5 FNDC3A DTNB ELF2 FAM81A IL10RB
Column: mmc6.xlsx-Table_S6-Unnamed_0

Genes (77): TMT1A BIRC7 RASSF5 RASGEF1B COL24A1 GALC ARHGAP15 LDLRAD4 SIPA1L2 ACTB SH3PXD2A APOL4 MAST4 RORA TMC5 CCND3 SCUBE2 CPQ FHOD3 TUBD1 ARPC2 PML SV2C COPG1 RBFOX3 RCSD1 IL32 HTATIP2 DBX2 ACSL6 CAMTA1 ZAN PLA2G5 YES1 FRMD4A DAPK1 CTRC SHANK2 STK10 MEGF6 ADAM33 ZNF516 SLC45A1 OTUD7A SLC23A2 KLF12 TST JMY KLHL24 CHODL PLXNB2 MRPL23 PPHLN1 SEMA4D KIAA0513 IQSEC1 IFNAR2 DTD2 LMNB1 PLGRKT CACNA2D3 CCDC146 EMILIN2 IRX3 CERKL ITGA1 NCOR2 NTRK3 BMAL1 TMCO5A TBC1D8 CTNNA3 IKZF2 ZNF823 TRAF3 CHRNA7 TTC39B
Column: mmc7.xlsx-Table_S7-Unnamed_0

Genes (80): SMPD3 DNAH17 FER RAVER1 C20orf96 FBXO10 ARHGEF18 BEND3 ZNF441 TACC1 SLIT1 SCARF2 MAP7 GCNT3 PAK4 TOMM7 NEDD4L YAF2 WWOX CCDC148 TRIM41 ABTB2 GRIN2B MLPH SRD5A2 ADARB2 HSF2BP TBL1X GPATCH2 MYH14 SLBP FYCO1 SART1 NUP210 SYNJ2 SZT2 SH3D19 ABLIM1 CREB5 ZFHX3 LRRC1 ZFYVE28 AVPR1A IQCE POLD3 ACYP2 PPFIA2 HERPUD1 TMED3 BSG CHST3 CERS6 DHRSX CNR2 LGALS3BP TMEM232 PLSCR1 GSDMC ODF2L MXRA7 TBC1D5 PTPRN2 TLN2 PTPN4 SHROOM2 ANXA4 KALRN SSPN DMD BCL2L14 PTP4A3 USP9X SEL1L3 CA10 SPEF2 ELMO1 DPP9 BCKDHB SIPA1L3 PALM
Column: mmc8.xlsx-Table_S8-Unnamed_0

Paper: PMC12805346
